Paper: PMC12689508
Source: Rummagene, which extracts columns of genes from supplementary tables. Genes are given as human symbols even where the study used another organism, and not in the table's order.

Column: Table2.docx-0-Gene
Genes (5): ACTA2, COL1A1, FN1, GAPDH, KLK6
